Source: Rummagene, which extracts columns of genes from supplementary tables. Genes are given as human symbols even where the study used another organism, and not in the table's order.

Genes (325): PXMP4, LGALS9, CEP192, SLC4A11, ZNF175, PIGZ, COG6, POLDIP3, NEURL1, CD248, UBAP2, CHDH, HLA-C, CYP39A1, COA8, TRIB3, ZC3H3, KIAA1217, ZNF467, TSPAN10, BEGAIN, PITPNM3, SAXO5, ANXA4, IMPG2, COX10, CIDEA, LMTK1, SLC22A16, OR8G1, DBF4B, OR8G5, ARMH4, ZSCAN5B, EXOC6, ZKSCAN3, CARS2, PRP4K, CTLA4, LLGL2, TCN2, DNAJC13, ZNF302, HNRNPCL2, KRTAP24-1, HDAC5, NHLRC2, LRRC69, IFT54, HNF4G, KIAA2012, HEPACAM, SGSH, ZNF404, AAGAB, DHX34, FBN3, KRTAP10-9, PNLIPRP1, DHDDS, KRTAP26-1, CD200R1, FAM114A2, KRT13, MYO15B, XRCC2, MROH2B, CPAMD8, FAM135B, ZNF519, SPP1, EML4, AGT, SFI1, TMPRSS11F, OR2B6, CACNA1H, MTARC1, VWDE, TBX10, CDAN1, PIK3R1, ADGRV1, DMGDH, RBM33, POPDC2, SLCO6A1, UBR2, CEACAM20, ARVCF, TTLL11, CDKL1, CCDC171, KDM7A, ZNF217, LRTM3, TRPM2, CYP4A22, ZNF578, MERTK, ACSS1, TICRR, GLO1, TMC1, CMYA5, HLA-DRB5, CTU2, TTBK2, KIAA0753, PIEZO2, CYFIP1, PTK2B, MPP2, OVCH1, OBSCN, HEATR5A, EML1, DEGS2, PHACTR4, AKR7A3, PCDH15, C1R, MUC17, PRUNE2, C1orf94, RB1CC1, SCAF11, CALD1, TLR10, GAL3ST1, HNF1A, SP140L, SLC16A8, METTL13, COMMD2, NR4A3, EREG, SIX5, DNAJA3, C4orf33, OR2A14, FUT6, TPSG1, STARD9, ANXA11, MCUB, SYNPO2, AP2S1, SPATA20, ZNF717, HHATL, LAMA1, OR8K1, DEMA1, RHBG, OR11G2, WNT16, COL14A1, TMCO4, ZNF550, WDR87, EXO1, TYR, GARIN1A, F7, CBR3, LIPA, MYO18B, CLDN8, GALC, PRRG2, DISP2, TRDN, SPAG16, CD276, RNF168, HAP1, TCP11L1, STPG2, MYO15A, MRTFA, PRODH, SLC52A3, WDR81, LIPN, CLCA2, KIF7, OR6N1, FBXO7, RAG1, GASK1A, ABTB3, FAM187B, A2M, ZNF264, APOL5, CACNA1E, ZSCAN12, CCT6B, PLD2, H6PD, GMNC, SLC12A7, DDX60L, DPH1, LSR, F13B, SEC16A, SKOR1, GRM1, NGFR, SETBP1, GSTZ1, CD207, BTBD16, AQP12B, IGSF22, ZNF45, COL6A3, GABRA6, PARM1, ARHGEF28, WDSUB1, TAS2R13, P2RX7, MRPL52, PGBD1, WFDC3, ASPN, LPCAT3, TJP3, TRPM6, TP53BP1, MYOM3, TMPRSS3, WNT2, COL16A1, KLHL40, TAS2R9, OR2W1, LAMTOR5, LYSMD4, CHST13, SACK1G, CEACAM7, ZNF365, GABRR1, PLPPR3, PZP, SPAG1, RTP4, CPED1, SIDT2, RHBDL2, AP5B1, CORO7-PAM16, PTGR1, ZNF676, IRF3, SLC35G3, PRR4, TTLL3, SMR3A, VENTX, ERICH6B, SCLY, LMO7, ASXL3, KNL1, SNX18, ZBED4, TNN, ZSCAN29, MYCBPAP, MUC12, SULT1C4, XRCC3, ARHGAP11A, HAUS8, SELENOP, JPH2, LCE1D, CPT2, SLC26A6, SLC1A4, GPD2, SEH1L, PLIN4, DNTTIP2, GJA9, GZMB, ZNF607, DSC3, NLRP4, CDCA2, RNF113B, CPS1, SLC6A17, CLHC1, LAMA2, VTN, OR8K3, ALDH1A2, NSFL1C, NDUFV3, ZNF804A, ZNF594, SMYD4, COL27A1, TINAG, SERPINB6, NCR2, PKP1, FAT4, ANKUB1, OR8B4, MYH4, KANK1, ZNF154, B4GALNT3, CIMIP4, SCUBE2, GTPBP4, KRTAP10-10, GANC
Column: 12920_2018_338_MOESM6_ESM.xlsx-T1-Unnamed_11
Caption: file supporting the discussion of this article are available are presented in Additional file **6**  All recessive variants identified in cases T1, T2 and T3. The de novo dominant variants have been fully described in the manuscript. The datasets of cases T1, T2 and T3 extracted from VCF (Variant call Format) and extracted in XLS file. (XLSX 368 kb)

Genes (337): MYRFL, ADAMTSL3, UMODL1, C11orf16, ZNF692, FBXW9, RNF144A, LRCOL1, CBR3, PIDD1, ZNF501, UBD, DYNLT5, ZNF775, AEN, ADGRV1, ZNF550, SPMIP4, CUL9, ACADS, DACT1, RBM19, OR6B3, PATJ, CACFD1, PCNX2, UAP1L1, ZYG11A, FREM1, XIRP1, MYORG, CAPSL, SEMA6D, GPR88, SELP, HYAL2, PDILT, SURF2, CLTCL1, SAA2, ZPBP2, DNAH5, SCN5A, ZNF214, SPTBN5, HSD17B4, GRXCR2, TMC6, MMP20, RAB11FIP1, IRAG1, PRR21, CPS1, GIPC1, KNL1, ASCL3, ADAMTS14, PFAS, ANKRD11, SPATA31F1, PSMG4, RAX, PGLYRP3, HELQ, ERBB2, ZNF274, VAV2, EGFLAM, GSDMB, KCNK5, IQCN, RNF222, OR52E4, ISCU, FMNL1, SLC35D4, C10orf53, GCDH, DNAH8, ZC3H12D, OR8D4, APOB, RGL3, ALX4, CCDC107, TAAR9, ABR, CD22, CTDSP1, AFAP1, SEC16A, ZNF831, PSMD13, ZNF235, CYP2F1, MGA, DGCR2, MINAR1, ZNF860, CTC1, TTLL2, NOL10, ATP10B, PERP, TBCD, MACC1, STARD3, ACSBG2, TMPRSS6, MYPN, PDE11A, TBC1D5, FAT1, CYP11B2, APTX, ODF4, FARP2, OTOP3, STIL, PCLO, LAMA1, ASPN, CRISP3, IVL, SYT8, PRR15, PPP1R36, FAAP20, ERMAP, RIOX2, THADA, PIK3AP1, IL7R, WFDC3, CFAP53, PLEKHA4, ACADSB, APOA4, ANKRD24, CD6, CPO, PON1, GSDMC, OR6C68, CBR4, MRPL40, MTHFSD, KATNIP, RBM43, ABCA7, MARCHF10, HYAL3, PREX1, OR13F1, RTKN2, ATR, DLEC1, CRYBG3, PCNT, AFAP1L2, JCAD, TTC21A, NMI, KLK10, MYO15B, TNS1, CYP39A1, P2RX5, ATAD5, GABPB2, DNAH11, HINT3, NCOA3, SP100, FMO2, TLR5, RTP4, ITPR2, CRYBG2, NEUROG3, ACSF3, CNGB1, PSKH2, TEX47, REPIN1, CSMD2, NLRP14, TMEM135, C9, TIGD6, PCDHB7, OXNAD1, C8orf48, PKD1L2, MRGPRX2, MAP3K6, MMP10, PTPRR, AFF3, DMXL2, EVC2, CMKLR2, FAM149A, LRIT1, SLC44A3, VTN, IZUMO1R, PNPLA2, PRSS48, GANC, DOCK6, CABP2, ERAP1, DAB2, GLE1, TMED5, FAM110C, OGDHL, KRT37, SPHKAP, MYO15A, ALDH5A1, PROK1, OVCH2, B3GNT6, ACER3, OR52M1, POLR1E, BPI, SNAI1, SLC26A8, OR2W1, GPRIN3, FGB, UNC79, ADAM8, COL4A4, INPP5B, ZNF749, DCAF12, NUP54, ERV3-1, SNAPC4, CIB3, SBK2, DRICH1, IGSF3, ZNF280D, PRR18, ACP1, CCT6B, SPINT3, ARHGEF39, MCCC1, THEMIS2, GPD2, ADAMTS8, FASTKD1, GARIN4, C11orf97, DNHD1, SLCO4A1, C7, SLFN13, FYCO1, VCAN, SEL1L3, OR2T35, SLC35G2, TOPBP1, ANO10, SNX18, SIX6, TEFM, EDDM3B, SLC22A25, GEN1, A2ML1, RIN3, DHRS4L2, TMEM132C, EXO1, SLFN12L, PLXNB2, FAM181B, ITGA9, ZNF273, NRAP, ULK4, OR51B6, GALP, OR5K4, PALLD, PPP1R15A, CA9, TRIM42, CMPK1, LPCAT2, SHROOM1, HERC1, CRTAC1, RBP1, UNC93A, NPIPB15, FMO3, IGSF22, SYNE2, OR52E6, SLC19A1, TBC1D9B, RHBG, SYTL1, FILIP1L, SPMAP2, OR8S1, ANLN, CEP104, BPIFA3, FLT3, HPSE2, GCNT4, UNC5C, OR11G2, KLHL40, OR6K3, SHOC1, BRCA2, PAPOLB, MMP25, MROH7, ZNF443, PARP15, OR51B2, RFPL2, TYW1B, LRFN4, ZNF467
Column: 12920_2018_338_MOESM6_ESM.xlsx-T2-Unnamed_11

Genes (374): PRSS48, WDR87, ITSN1, GJA4, MYLIP, SSTR5, TSPYL4, XRCC1, ABHD10, TSPYL1, HIF1A, FAM90A1, STOX1, DDX43, ADPRM, ICAM3, CGAS, ZNF230, TUBGCP6, LAPTM5, MMUT, MYO15B, CSMD3, OR2AE1, PRND, LY75-CD302, HLA-DRB5, RAET1E, ZNF585B, KRT79, EMID1, DEFB126, C1QTNF9, AGMAT, TXNDC2, PPP1R36, LRP11, OR2G6, KRABD3, OR2W3, APIP, LATS2, OBSCN, NDUFAF1, RPGRIP1, SVEP1, COL6A5, AK9, ABCD4, SEMA4D, SLFN12, TECTA, FAT1, ZRANB3, OR6Y1, POLG, NIBAN3, CCDC102B, OR6B2, TASOR2, RRM2, TRPV1, TPO, B4GALNT2, LXN, RHBDL2, RBM15, CASP5, LPA, CD200R1, ZNRF4, LRRC75B, IBSP, DCP1B, CNTROB, SAXO5, SPATS2L, TAS2R19, OR11G2, FIG4, HINT1, KMT2B, PCDHB8, ZNF638, ZSCAN2, LRRD1, APOBEC3H, PCDHB16, GDPGP1, ATP6V0A4, C7orf57, UPK1A, GYS2, AHRR, HSD17B4, IQCN, CEP55, PHACTR2, AP4M1, SLC7A9, PCDHAC1, SWT1, CEACAM20, SNTG2, SLC22A1, MLF1, BTC, RGL3, ABO, KIFBP, MMP17, SPPL2C, PCDHB4, KNG1, APOC4, COL3A1, MYO7A, PCDHB6, TRAPPC10, ACAN, COQ7, DST, C11orf97, IFIT2, PCDHB7, HINFP, AKR7A3, KAZALD1, BANF2, DPY19L2, BAHD1, KIF18A, GPR88, SMPD2, HEG1, KCNJ11, GP6, BMP2K, IRAK2, CGNL1, KRT82, ANKRD35, CERS5, DMXL2, GGCX, MICAL1, USF3, AMER3, ERICH6B, DCHS2, ANKRD18B, SERINC2, COL5A3, OR10A2, RASGRP4, MBOAT2, HAPLN3, AFAP1, WDR36, ZNF233, IGSF10, SNAPC2, CHIA, PTX4, TELO2, TTLL5, TMED5, RPF1, VNN1, PARP10, SON, TAS2R43, RINL, BRD8, OR2D2, IGDCC3, TET1, ZNF99, CCDC110, TNFRSF10A, TXNDC11, TBC1D31, ZNF292, BRCA1, LRRC8E, LTBP4, MYH15, PRM2, SLC2A9, PSMB7, AP5B1, AKAP9, OR7A10, FBXW12, WRN, LFNG, GZF1, ASCC3, LETMD1, PARD3B, EXO1, CALCR, EFCAB5, PCDHB3, LRRC18, PML, MGAM2, ASAH1, MS4A6A, SERPINB11, CABIN1, GABRR1, MAP4, KIAA2012, ZNF804A, C8G, MATN4, SLC60A1, PCDHB11, INPP5F, ASPRV1, N4BP2, DNAH7, ZNF571, RBBP8NL, HRC, TAS2R31, TMA16, MROH8, MMP27, NBR1, ZNF48, ANKRD33, ADH4, LRRC27, GART, CYP4V2, CD300E, NHLRC1, LAMP5, ZNF565, GGT5, P3H3, LAMA1, CTU2, C21orf58, NUDCD1, MED12L, DPAGT1, B9D2, DDI2, FANCI, PDE4DIP, SIGLEC11, TAS2R30, SEC14L3, GCAT, HELZ2, SNX19, ZNF438, PDHX, OR13G1, GORAB, TMEM132C, SEMA4B, CSTL1, KNL1, HKDC1, CTNS, ZNF728, SLC9C2, POFUT3, BRWD1, SYNRG, KLHL38, GAL3ST1, ALDH1A2, EGFL7, IL34, PM20D1, LAG3, GREB1, OOEP, LIPN, FASTKD1, ALDH3A1, ANXA13, CHRNA3, DNAH17, TMEM176B, ZYG11A, ME3, SYNE3, SIRPB1, GPLD1, ZNF544, KDM4C, ALS2CL, LVRN, SLC39A4, GJB7, LRP8, ZNF736, KIAA1755, WDR91, CCDC6, PSG8, HLA-DRB1, ISCU, CCDC57, HBS1L, GABRR2, SRRM4, HPSE2, KLK11, PCMT1, RESF1, CARD9, TTC4, TBC1D32, EIF2AK4, TYR, ZNF112, CPAMD8, ZMAT4, ISM2, GJA9, MLX, ORC4, ZAR1, DOCK5, SEC13, SLC16A8, MARCHF10, COA7, ZNF568, DOCK8, SPACA7, SSR1, FAM186A, KLRF2, PGM1, CSHL1, SFRP2, ZNF750, MAPK4, MYADML2, NLRP2, DEFB127, MIA3, DNAH11, VCAN, PDLIM5, IQSEC1, IFNGR2, C6orf15, CYFIP1, PCDHB12, ABCC8, CIB3, ARHGEF38, PGAP6, ESAM, CNGB1, ZNF768, RNF213, KHDC3L, MAP3K19, FOXJ3, GFM1, ZNF727, RASGRF2, RHBG, SYNE1
Column: 12920_2018_338_MOESM6_ESM.xlsx-Feuil3-Unnamed_11

Genes (8): IDO2, CTNND2, RREB1, OBSCN, DNAH11, AP5B1, IGSF3, SPICE1
Column: 12920_2018_Article_338.nxml--Gene
Caption: processing and presentation and that of the hematopoietic cell lineage (Additional file 5: Table S**4**)  Functional classification of 10 genes sharing putative pathogenic variants in at least two triosSec16AAP5B1RREB1OBSCNCTNND2DNAH11SNP (T2 m)SNP (T3p)SNP (T3 m)IDO2SNP (T1 m)IGSF3SPICE1KNL1 (CASC5)

Genes (19): RREB1, RHBG, MARCHF10, KIR3DL1, TDRD5, PCDHB16, AP5B1, ADGRV1, DNAH11, AFAP1, HSD17B4, ASPN, CCT6B, PIEZO1, CTNND2, FCGBP, RHBDL2, PCNT, NPHS2
Column: 12920_2018_Article_338.nxml--Functional_pathways

Paper: PMC5839022
